Gene lists read by software from the paper's tables and supplementary files (Rummagene). Names were converted to human gene symbols, whatever the organism studied; row order is not kept.

Genes (18): AKT1, CASP3, CASP8, CCND1, CDK2, CDK4, CXCR4, FOS, HDAC1, ICAM1, JUN, MMP1, MMP2, MMP3, MMP9, PTGS2, SRC, STAT3
Column: v1.xml-Table_3-Name

Genes (10): AKT1, CASP3, CCND1, ICAM1, JUN, MMP2, MMP9, PTGS2, SRC, STAT3
Column: v1.xml-Table_8-Target

Paper: PMC13517104
